Paper: PMC11187185
Gene lists read by software from the paper's tables and supplementary files (Rummagene). Names were converted to human gene symbols, whatever the organism studied; row order is not kept.

Column: 41598_2024_Article_64667.nxml-Table_1-F; 41598_2024_Article_64667.nxml-Table_2-mPDO_vs
Genes (8): ATP5PF F10 F2 F3 F5 F7 F8 F9
